Paper: PMC10238434
Gene lists read by software from the paper's tables and supplementary files (Rummagene). Names were converted to human gene symbols, whatever the organism studied; row order is not kept.

Column: 12276_2023_982_MOESM1_ESM.pdf-2-ITPR3
Caption: Tissues and cells were lysed with modified RIPA buffer (50 mM Tris-HCl, pH 7.4, **1**)  Supplementary Materials
Genes (12): ATF3 ATP2A1 ATP2A2 ATP2B2 IL1B ORAI1 ORAI2 STIM1 TNF TRPC1 TRPM4 TRPM7
